Source: Rummagene, which extracts columns of genes from supplementary tables. Genes are given as human symbols even where the study used another organism, and not in the table's order.

Genes (8): C7 CELF2 CXCR4 CYTIP DCN DKK3 HLA-DPB1 LGALS3
Column: 1742-4682-9-34.nxml--Gene_symbol
Caption: for HCC. The significance level of these signals according to their p-values in Table **6**  The significance level of the first four genes in the top ten listPearson's Correlation CoefficientLGALS3CXCR4IL7REuclidean DistanceC7SLC25A36RGS10Mutual InformationGPNMBDAB3SH3BGRLEmpirical EstimatorEPHB3DDX5Taf10Miller-Madow Entropy estimatorShrink Entropy estimatorRFC2HSPA7Schurmann-Grassburger Entropy estimator

Genes (11): C7 CXCR4 DDX5 EPHB3 GPNMB IL7R LGALS3 RFC2 RGS10 SH3BGRL SLC25A36
Column: 1742-4682-9-34.nxml--Gene_selection_method

Paper: PMC3570375
